Paper: PMC11921513
Source: Rummagene, which extracts columns of genes from supplementary tables. Genes are given as human symbols even where the study used another organism, and not in the table's order.

Column: 12911_2025_2852_MOESM1_ESM.pdf-0-Genes
Genes (49): ADH1B ALG8 ATP6V0A4 BANK1 BSN CHRD CMKLR2 COL2A1 CTTN DEFB1 ELAVL1 EVI5 FCRLB FGF10 GNG4 GSK3B HOGA1 IGDCC3 IL17RD IL18 JSRP1 KCNH1 KRT5 LAMP3 MRPL57 MSH3 NEU4 NKX3-2 PI15 PIGR PIGX PNOC PVALB RADIL RBM24 SHROOM1 SLC51A SLC5A1 SORCS1 SP5 SPAG6 SUZ12 TERF1 TNFRSF17 TUBA3C UGT2B10 VSIG2 YAF2 ZNF148

Column: 12911_2025_2852_MOESM1_ESM.pdf-1-HSPB6
Genes (48): AGTR1 ALPP ANO3 BEX1 CBLN2 CCBE1 CEP19 CHGB CHST1 CLEC3A CLNS1A CYP4F12 DISP2 ECM1 EDN3 EIF4EBP1 INSM1 IRF8 KCNC2 KCNE4 KCNF1 KYNU LEP LRP1B LRRC31 MCOLN3 MKX MRPS16 MSMB NKX3-1 NPY1R PHGR1 PLVAP POTEB3 RASSF10 RIMS4 ROBO2 SFRP1 SLC1A1 SSTR2 TAF13 TECTA TEKT1 TMEM74B TRPV6 TYW3 VCX3A ZNF706

Column: 12911_2025_2852_MOESM1_ESM.pdf-2-NAPSA
Genes (43): ABCC12 ABHD12B ASIC1 BLOC1S6 CETN3 CREB1 CXCL17 FAM3B FCGBP FFAR2 GALNT5 GNA14 HOXB6 MCMDC2 NALF1 NARS2 NFS1 NFYB NOL10 NUCKS1 PBX1 PCDHA3 PHAX PHF21B PLPP5 PNPT1 PRR11 PTGR2 ROPN1 ROPN1B S100A7 SERPINA1 SSX2 TEX14 TFPI2 TNFAIP8 TRH TUBAL3 UBXN2A UGT2B11 UPK1A VPREB3 ZNF562

Column: 12911_2025_2852_MOESM1_ESM.pdf-3-LILRB1
Genes (47): AAMDC ARL16 ARLN ATP8B3 C1QTNF3 CA11 CD19 CD38 CLCA2 CLDN20 CYP26A1 DAPL1 EMX1 ERLIN2 FLT3 GNB4 IRAK3 KCNH2 KLRD1 KRT14 LIME1 NAPB NOVA1 OSR1 OSR2 PGCKA1 POU2AF1 RDH16 RNF19A SCNN1B SEMA3E SERPINI1 SKA2 SLC26A3 SLC67A1 SLITRK6 SOX2 SPINK8 STAC2 TBC1D32 TMEM151A TMEM267 TNNI3 TPSG1 TRIM36 TSHZ2 ZNF14

Column: 12911_2025_2852_MOESM1_ESM.pdf-4-VIPR2
Genes (19): ANKRD46 ASH2L ASPHD1 CARTPT CHRNA5 DMC1 FRAS1 GUCY1A2 HOXA5 N4BP2 NFASC PKN2 PLCB4 RIMS2 S100A9 SYCE1 TDG TUBB2B ZYG11B
